Source: Rummagene, which extracts columns of genes from supplementary tables. Genes are given as human symbols even where the study used another organism, and not in the table's order.

Genes (114): MROH6, GORASP2, C5orf63, ZNF814, ATP9B, ZNF510, C3orf62, NLGN1, NDFIP2, UGGT2, IGF2BP1, PACRG, NAPEPLD, SMIM30, UBLCP1, MFSD2A, ASRGL1, MYO10, HOXA11, JAZF1, ZNF568, IZUMO1, ADNP, ACVR2A, CTXN1, ZNF461, SIMC1, ATP6V0A1, ZC3H12D, UBXN8, ZNF585B, GATM, CEBPA, PCDHGA10, ZNF20, TMEM42, KLF15, SMIM15, CYB561, AZIN2, NUP155, ZNF577, TTC14, TNFRSF8, ZNF506, HEY2, ADAMTS5, INTU, HOXD11, ZBTB18, TTLL7, HOXD13, ZNF132, GOLPH3L, GATAD2A, RUFY1, ZNF114, TMEM144, TTC12, ANKRD18A, ZNF667, TM4SF19, MCC, NDUFS2, CBR1, CATSPERE, CCDC39, SPR, GNAS, EFCAB6, ATXN1, RNF32, TCF4, ZNF331, BASP1, TUFT1, JPH1, ZNF829, GET4, MAP3K13, ME1, ZP3, ZNF300, ZNF229, TNIK, ZNF350, THEM4, ZNF234, ZNF594, KCNN2, WDR17, SKIDA1, ZNF875, SNX32, TSLP, TMEM185B, CRY1, PCDH9, OLIG2, ZNF615, TFAP2A, TM2D3, TUBGCP2, ZNFX1, PLAAT5, TSHZ3, PRKN, ZC2HC1A, PPFIA4, CACNA2D1, ASAH2B, NRN1, NICOL1, ANK1
Column: 12276_2021_695_MOESM1_ESM.docx-3-Gene_Symbol
Caption: The SKNO-**1**  Additional files

Paper: PMC8741982
